Paper: PMC11743670
Source: Rummagene, which extracts columns of genes from supplementary tables. Genes are given as human symbols even where the study used another organism, and not in the table's order.

Column: Table3.xlsx-Sheet1-Table3_The_list_of_lactate-related_genes
Genes (206): PSME1, CA9, GLUD2, GCK, RELA, TYK2, PSMD2, PSMD13, GLUL, PSME3, ALDOB, PSMA1, ALDOC, RAE1, SLC16A3, NFKBIA, POM121, EP300, ENO2, PGK2, ITGA3, PSMC6, PPP2R5D, PKLR, IL12RB1, PPP2CA, GNPDA2, PSMB2, NUP205, IL17F, NUP50, OAT, PPP2CB, RIMKLA, SLC16A7, TNF, PSMD9, GPI, PSMA8, PYCR1, UBE2D2, NUP155, SLC16A1, IL12B, SLC16A8, PFKL, PSMA2, PSMB6, NUP210, IL18RAP, NUP43, PSMA5, PFKFB3, HK3, VEGFA, PSMF1, CREBBP, GLS, PSMB7, POM121C, NFKB1, ADPGK, NOS2, CCL2, HK1, PSMA3, EPAS1, GAPDHS, RANBP2, MPO, ALDOA, UBA52, PSMD8, PSME4, UBC, PGP, NUP37, NUP93, TPR, PRKACG, CD3E, PIK3CA, PSMB1, SEM1, PSMD1, IL1B, PSMC5, PFKFB4, PSMB10, PGAM2, PSMB4, PSMD14, PGM2L1, EGLN2, NUP160, PSME2, PSMD6, PFKFB2, IL18R1, AAAS, PSMB9, GOT2, UBE2D1, SEC13, PRKACA, PSMC2, ARG1, PGK1, IFNG, ALOX12B, PSMC4, EGLN1, IL23R, PSMA4, HIF1AN, PSMD12, RBX1, CXCL9, STAT3, NUP107, PPP2R1A, PSMB8, PSMC1, IL18, NUP133, NUP54, PSMD4, PFKP, PSMB11, BPGM, UBE2D3, PSMD5, EGLN3, IL19, IL24, PYCR2, GAPDH, NUP98, NUP62, PFKM, NUP42, PSMC3, ENO3, ARHGAP5, IL17A, IL2, HK2, PIK3R1, BSG, PSMD3, VHL, PGAM1, JAK2, AJUBA, LIMD1, ENO1, RPS27A, NDC1, GLUD1, PSMB3, ALDH18A1, UBB, NUP35, EPO, HIGD1A, ARNT, IL23A, GCKR, PFKFB1, NUP153, HIF1A, TPI1, CITED2, RIMKLB, NUP214, KYAT1, STAT5A, PSMB5, STAT4, PSMA7, PPP2R1B, NUP188, NUP58, CD4, PYCR3, STAT1, IL6, NUP85, CUL2, MCPH1, SEH1L, GLS2, ELOB, ELOC, HIF3A, PRKACB, CXCL1, PSMA6, PSMD10, GNPDA1, WTIP, NUP88, PSMD11, PSMD7, PKM, SOCS3

Column: Table6.xlsx-Table3-Table6_LMRG_significantly_associated_with_prognosis_p_0_05
Genes (146): GABARAP, HSPE1, NDUFB8, GGCT, FOXO1, TRMT1, HIF3A, CAV2, SPATA18, PAGE4, PDK4, SERHL2, NDUFA7, ATAD3B, ALDOC, CASQ1, DEGS1, PIP5KL1, RAB24, CCK, SLC25A45, UQCRHL, OGT, MRPS28, AMT, MYOM2, FANCG, PSEN2, LGALS3, SLC25A42, PSMA6, SLC25A29, SLC16A8, ACSM5, NDUFV2, TFAP4, ALDH2, EGLN2, MTHFD1L, ACSS3, PUS1, ATCAY, SHMT2, GLUL, HJURP, HSPD1, JTB, MAPK12, SPNS1, NDUFA11, LETM1, ROMO1, KAT2A, RNF31, ATG9B, REXO2, PNKP, COMTD1, ID1, TOMM5, ADCK5, CDC25C, SIAH3, POLQ, PPARGC1A, THRSP, MSRB3, D2HGDH, NDUFA13, SLC25A33, VASN, MRPL38, POLB, CHKB, SLC8A1, SLC2A4, ABCB6, TRMU, SLC25A39, MRPL46, DNLZ, YJEFN3, CYP2D6, FTH1, NOX4, ENO2, MRPS24, ADORA2A, ATAD3A, KCNJ11, HPDL, DLGAP5, CCNB1, PLA2G4B, DMGDH, HRK, PLEKHN1, PIK3R1, PLN, PDF, PSMA2, MYO19, TP63, MAOB, HINT2, ALB, IRF7, TREM2, NFKB2, SDS, PLA2G2A, BNIP3L, BCKDHA, RUMY1, RAD51, SDHA, NME3, IFI27L1, SLC25A27, SCO2, ENDOG, NR3C1, CKMT2, OLFM4, CPT1B, QTRT1, SLC25A22, GLYCTK, VARS2, CRYAB, CYP2E1, MRPL41, PGR, PTEN, SLC16A3, CYP27A1, ADH5, NDRG4, SLC25A32, GLYATL1, MPO, MICALL2, NME2, E2F1, PSMA1, MTG1

Column: Table4.xlsx-Sheet1-Table4_The_list_of_mitochondrial-related_genes
Genes (1986): RAB3A, ADCK5, TMEM11, DDAH2, SLC11A2, ATP5F1D, SLC2A4, CRY1, CKMT1B, CYP2D7, NSUN4, INF2, SND1, RIGI, ETNPPL, UQCRFS1, PREPL, CPNE3, SMCP, GLRX5, PNPLA8, COX7B2, ABCB8, MRPS31, FDXR, CASP3, IVD, MTO1, PYCR2, TIMM17B, USP36, MRPS14, MAPK3, TMEM102, COX20, PID1, PET100, GNPAT, PRKN, YWHAB, TRIAP1, SIRT7, ACSM3, NT5DC3, CLYBL, AARS1, BCL2L10, COQ2, MRPL12, ANXA1, CISD1, ATP7B, CYP1A1, DHX36, NAPG, SLIRP, CYP1B1, TIMM13, ADCK2, SOD1, CRLS1, SLC25A36, NUDT2, DCAF8, TST, AKT1, TACO1, PANK2, SLC25A27, GCAT, MT-CO2, ATPAF1, CASP2, SLC25A16, BLOC1S2, PARS2, TOMM6, MAOB, ACO2, ACADM, DNAJC5, FUNDC2, CAPRIN2, ALDH3A2, ACSL3, IDE, BMF, BCL2L1, NDUFB9, PCK2, SLC25A51, NNT, NAIF1, GK2, ATP23, EARS2, GJA1, PCK1, UQCC3, UCP3, PLSCR3, CAPN1, LTAP1, KIF1B, MACROD1, RNASET2, ACLY, MT-ND3, BCL2, DMGDH, ACOT9, PRDX4, DAOA, COQ3, HSPA1L, WDR26, NDUFA8, DCK, MRPL21, PARP1, MRPL1, SPATA18, ZNF205, SORD, TP63, FTMT, GRPEL2, CAV3, RRM2B, THEM5, GSTZ1, GCK, HSD17B10, MRPS5, MICOS10, DDIT3, MPV17L, METTL4, CS, DHRS13, SDHA, LARS2, CYBA, NOD2, ERN1, ENDOG, RHOU, PRKACA, OCIAD1, SLC22A4, ACACA, CEBPA, BAK1, LIG3, HRK, S1PR4, DHFR, MTHFD2L, PIN1, NADK2, MAPK14, NDUFA10, COQ9, COX14, TMLHE, CASP7, HMGCS2, BRAT1, LOC102724023, UXT, ABCE1, CHPT1, CASP4, RCC1L, MT-ATP8, MAPK12, NRP1, PRKCE, ATP5MGL, FASTKD1, SLC35F6, MRPL37, CLIC1, VPS13A, IRF3, DEPP1, OXCT2, SFXN5, GOT2, PDSS2, AASS, PAICS, AGXT, PNKD, NDUFS6, C6orf136, RTL10, VHL, SLC25A1, FMC1, PRKAB2, TREM2, PRKAG3, CNR1, NDUFB1, MRPL2, MPG, CHCHD6, CEP89, TMEM14A, ESRRA, ERBB4, AGPAT5, SLC25A24, PRMT6, TIMM21, SLC8A1, NDUFAB1, SARDH, TOMM7, ACOT13, XAF1, SYNE2, SMIM8, ACAA2, ASB9, CNP, SLC8A3, STAT2, GARS1, MARCHF5, PDSS1, AGBL4, ZBED3, ABAT, SQOR, IMMP2L, CMC1, ELAC2, GPT2, IDH1, ABHD8, SUCLG1, ACADSB, FADS1, MSRB3, NME2, CDK5RAP1, NUDT9, VDAC1, LONP1, BCL2A1, ECI2, PRDX5, MIMS2, NSUN3, SCCPDH, D2HGDH, ABCD1, MOCS1, OGG1, FLVCR1, CABS1, ABCA9, DCTPP1, COXFA4, KYAT3, DAP3, PPP2CB, TICAM1, RDH13, GABARAPL2, MGST3, CTTN, GRHPR, GPAM, DMAC1, OAS1, CEND1, TIMM22, BTD, PEX11B, DMPK, RHOT2, MAOA, AFG1L, SLC8B1, PYCR1, TOP1MT, SLC39A8, MTCH2, IQCN, IKBKE, TRAK1, KDR, COMT, GRSF1, MYH7, SIRT5, MT-CO1, PHYKPL, VPS11, G0S2, TFDP2, DHRS1, TFAM, MTFR1L, SLC25A20, RARS2, TMEM71, TXNRD2, TRAP1, CRYAB, ACE, AMMECR1, HGF, VPS13D, NGDN, HIGD2A, GSR, CAMK2A, CCN6, AIFM1, ECHDC1, ZMIZ2, NCOA1, TP53AIP1, STXBP1, PRKCA, MIPEP, ATCAY, BBOX1, PRKAA2, CDK1, ERCC6L2, SUGCT, UQCC2, MYCBP, SLC22A5, BNIP3, OPA3, HIGD1C, SFXN4, ANKRD37, MRPS26, SFXN2, GLOD4, FZD9, ADSS2, TRMT2B, ACSL1, BAP1, ECH1, ATF2, ALOX12, SELENOO, PRELID2, IFIT2, KCNJ11, MRS2, TUSC3, ACBD3, RAF1, PLA2G6, POLG2, MAPK8, ETFDH, CRTC3, UBL4B, CHD9, TIMM44, SCO1, RSAD1, ATP5MC3, BBC3, DNAJC28, TIMM23B, ACSF2, RPUSD3, TBL1X, FASTKD5, SLC4A5, ANXA6, MRPL50, HCLS1, CMC4, MAVS, YRDC, CFAP91, ACSS2, NDUFA9, HSPA4, CASP9, SLC25A48, EP300, CALM3, MRPS30, MRPS6, ABCG2, TNRC18, NEFL, MRPL27, GSTK1, MAP1LC3A, TOMM20L, ATP5PO, REEP1, SPHKAP, CCR7, SPIRE1, GPER1, ALDH18A1, DNAJC4, TSC2, PIN4, GSK3B, CPT1C, ADAM28, AKR7A2, DNMT1, RFK, PICK1, SUOX, COX6B2, TRUB1, KLC2, TMEM70, HJURP, UQCRH, COXFA4L2, UBA1, ACOD1, UBA52, GK, MRRF, TIMM10, HSDL2, NIPSNAP1, RMDN1, FOXO1, NDUFB2, SLC25A2, MTHFD1, NDUFC1, KYNU, MTERF4, ETHE1, COASY, PFDN2, NR4A1, GFM2, FECH, MYG1, PINK1, JTB, TOP3A, HSD17B12, ELAVL1, UROS, HSCB, SECISBP2, ATAD3C, UBIAD1, HSD17B4, IREB2, GLYATL1, ATP7A, NCOR1, MTX1, KCNJ8, MTFR2, MTERF2, ARMCX1, APEX1, HSP90AA1, PLA2G4A, LYRM2, TXNIP, IFI27L1, MAPK9, ECHDC3, ANTKMT, ATP5PD, CYB5R1, MLLT11, SNAP23, DDX21, TRMT10B, ZDHHC6, TRNT1, NTSR1, USP46, OXR1, TRIM39, E2F1, RNF31, BLOC1S1, HIP1R, MRPS16, ALDH2, CHCHD10, HKDC1, FKBP8, FOXK2, ATXN3, BCL2L11, C10orf88, CCDC51, BAG5, AMACR, MAP2K2, MRPL13, SLC34A1, MTIF3, MRPL42, DUS2, ATG9B, DDX6, OMA1, GZMB, AZIN2, FDX2, RTN4IP1, NEB, PRKAA1, MRPS18B, FXN, NDUFA1, WDR35, TIGAR, NDUFC2-KCTD14, TYMP, TMEM143, MIGA1, MTG2, PRDX6, NMNAT3, TIMM17A, DNM1L, GCKR, GUK1, DBI, SOD2, MRPS7, FAHD2A, CRAT, ATP2A1, TP53, SUCLG2, PNPT1, MOBP, TRIM31, FBXO7, UQCC6, NUDT19, STMP1, SP1, NIT1, AURKAIP1, FPGS, AKAP8, TIMMDC1, MTARC2, SERAC1, PMPCB, MGST1, MXD1, LPIN1, DNAJA1, MRPS17, ME3, RMDN2, ARSB, KYAT1, PLIN5, MTFMT, TSTD1, PDHA2, ALB, DGLUCY, SETD9, PPP3CC, PNPO, RB1, OSGEPL1, NIPSNAP2, RAD51, IBA57, HSP90AB1, YWHAE, HIVEP1, MRPL28, XPC, SLC25A28, PTGR3, NUDT8, VPS35, SLC25A40, AIFM2, ACCS, NAMPT, RAB24, MRPL43, ARMCX2, LGALS3, FAM185A, DEGS1, PPP2R3C, PACS2, RHBDD1, RMND1, MRPS18A, TDRD7, OCIAD2, PAGE4, FOXO3, CYP27B1, STARD7, TIMM10B, PTCD3, CASP14, SDHB, GLUL, TFAP2C, PMPCA, PPTC7, SLC25A18, ATP13A2, ABHD6, ACTR10, IGF1, C8orf82, COQ6, MAP2K1, FAM162A, YJEFN3, MYOC, GABPA, ATG7, CSNK2A2, EXD2, CARS2, COX7A2L, ETFBKMT, DNAJC30, METTL15, UBB, CYP2E1, UQCR10, USP30, CMPK2, ATG12, SLC25A23, MRPL39, NRF1, NDUFS3, UQCR11, AGXT2, NEU4, PDZD8, SLC25A53, PARP9, SUPV3L1, C1QBP, COL7A1, PPM1K, CWC15, UQCC4, SFXN1, GCDH, SDS, MTG1, MPV17L2, NDUFB4, IARS2, MRPL57, HSPA9, MRPS2, MPST, WASF1, PPARGC1A, WIPI1, IL6, FAM124B, PTGES2, TIMM8A, GATB, HCCS, COX16, COQ10A, SHARPIN, IAPP, COX4I1, PARK7, C5orf63, PTRH2, PIGBOS1, CBR3, KANK2, DAO, LYRM1, MRPL48, NOS3, UQCC1, MTFR1, PRIMPOL, PMAIP1, MRPS22, AKAP10, PPP2R2B, ACAD9, GLS, METTL5, ABHD11, EHHADH, COA7, NLRP5, CPT1B, AUH, ARG2, HARS1, RAB32, AK4, IFI27L2, BDH1, GLS2, AADAT, RAP1GDS1, C15orf62, MRPL23, ISCA1, RB1CC1, ENY2, COQ8A, LDHB, AFG2A, SDHC, SRC, MAP1S, GTPBP10, RAB40AL, COX7A2, ZNF217, NOA1, NARS2, NDUFA3, MT-ATP6, IDH3A, MED1, PC, FASTK, MT-ND2, NOC3L, NDUFA2, MGARP, BCAT2, ATP5F1C, DHRS4, DIP2A, TIMM9, TMEM126A, LYPLA1, MTARC1, MTOR, FHIT, TNFRSF1A, DOK7, QARS1, METTL17, CCNB1, TAMM41, MFN2, MT-ND5, ACAT1, TMEM14C, MTRF1L, GPAT2, RPIA, ATP5MG, CREB3L4, NDUFB5, DCAKD, TOMM20, BLID, RPS27A, NOL3, PDK2, ETFB, MRPL38, NDUFA7, TRMT1, ATP5ME, PLA2G4F, PHYH, ATP5MC2, PPM1E, FDX1, CTSL, ADH5, COA1, PDP1, ISOC2, NDUFS8, HINT3, AKAP1, FBXL4, MCCC1, CAMKK2, TEX10, ATP5F1E, HADHA, ACSS3, ELK3, PXMP2, ACOT2, STOM, DHODH, PTPN11, ACADL, MAFF, TARDBP, HMGA1, MRPL46, COX17, SLC25A6, COX5B, MT-ND6, ELK1, PHB2, HINT2, MRM3, PRELID3B, HK1, PARL, SREBF1, WDR45, GLYATL2, NRDC, NTHL1, RXRA, DGAT2, ALDH5A1, TSFM, COX8A, NDUFB11, ADCK1, HSD3B2, CHKB, STYXL1, PDHA1, DNAJA3, DUT, ATP5PF, HIBADH, TIMCC, SPRYD4, CHCHD7, SESN2, AGTR1, BOLA3, ABCB6, SLC25A15, ACAD11, TK2, BDNF, MCCC2, STOX1, TP73, HINT1, UBE2J2, CYP11B1, HIGD2B, RAC2, SNN, NLN, MRPL55, POU5F1B, CASP8AP2, CIBAR1, MRPL41, MCU, MAP1B, RNASEL, PAM16, VASN, LIPF, MDH2, TMEM65, MLYCD, WDR81, GLUD1, PI4KB, CIDEA, ACAT2, PLA2G4B, MYL10, YME1L1, SCO2, NDUFAF3, JUN, SAE1, GATD3, ACADS, DYNLL1, ARL2, FKBP4, GHITM, IRGM, COMTD1, PM20D1, GRAMD4, NRGN, NUDT1, KRAS, TTN, YBEY, GGCT, COX7C, PDCD5, CCDC127, ATP5PB, PUS1, PABPC5, PLD6, RELA, STK11, PINX1, GLYATL1B, HIGD1B, CYP11B2, GCLM, PERP, OAT, LACTB2, SREBF2, PNPLA4, CFAP410, PISD, IDH2, DCN, DNAJC19, STARD13, RDH14, MAP1LC3C, THOP1, CYP24A1, PRSS35, MYEF2, DNAJC15, CHCHD3, GLYAT, BHLHA15, CARD19, NDUFAF8, MISO1, SARS2, MTHFS, FNIP1, DUSP21, UQCRC1, NUDT13, RNF122, TMBIM6, TUSC2, CYP11A1, OXNAD1, ALDH7A1, HIBCH, LIAS, CALM1, GOLPH3, MRPS23, MRPL19, GTPBP8, TRMU, RAB11FIP3, RNF144B, PDPN, TMX2, SPTLC2, ATPSCKMT, DARS2, MAPK11, GADD45GIP1, TUFM, PIF1, COX10, MRPS24, HSPD1, LRPPRC, TP53BP2, MFF, GLDC, LDHAL6B, PDE12, CREBZF, NR3C1, CPT1A, NME6, COX4I2, RAD51C, PPP6C, TOMM70, HK2, MRPL40, RPS6KB1, GOT1, MAPK8IP1, MIX23, PDK1, BIK, ATG14, COX6C, MRPL44, ECHS1, MCRIP2, SLC25A12, RNF5, TFRC, SLC25A19, SYNJ2BP, TLR7, GPN1, HOGA1, TSPO, TBL1XR1, OTC, MRPS18C, NIPSNAP3A, BCKDHA, COQ4, RBFA, SLC27A3, MFN1, PDK4, GABARAP, CRTC1, CA5B, IFIT3, NDRG4, OLFM4, SMURF1, ABCF2, NUBPL, SPHK2, RAB29, DDHD1, TMEM205, PRDX3, TOMM22, ATP5MF-PTCD1, ANK2, RNASEH1, PRXL2A, TWNK, TCL1A, SMARCD3, BCL2L2, PPP2R1A, TAT, ACACB, MRPS27, NME3, MEF2C, PRODH, MCUR1, AGTPBP1, TIMM23, MRPL24, LYRM4, TTC19, FYN, MTM1, IRF7, TRMT10C, RANBP2, URI1, TLE6, ACSL4, PXMP4, SLC25A46, GUF1, GABARAPL1, NFKB1, CKMT1A, PRKCD, MRPL54, C10orf67, BCAP31, ARIH2, ACSM4, MRPL30, CCK, NDUFAF6, NOS1AP, PEX5, ATAD3B, DELE1, ESR2, PDPR, NFS1, AMBRA1, ATP5MK, AHCYL1, ALKBH1, PGRMC1, GRPEL1, POLRMT, NDUFV3, AKR1B10, CHCHD2, BCKDK, MICU2, TXN2, ABHD4, VRK2, NFKB2, CLUH, CSKMT, ARMS2, CHCHD5, TBK1, NMT1, MRPL17, NUDT5, HARS2, NOL7, PUS10, RGS2, SDHAF3, MRPL36, PLPBP, DUSP18, USP15, ROMO1, VDAC3, MRPL32, HDHD3, GTPBP6, LETM1, MRPL53, HDHD5, MRPL22, ACE2, CLPB, TNFSF10, USP48, MICOS13, VPS13C, TH, UQCRB, NOX4, NIF3L1, PGR, HLCS, AP3B1, APOOL, AQP8, ALDH4A1, ACSM1, NCSTN, CPT2, UBE2D3, MGME1, ACBD6, NDUFB8, GSK3A, SLC25A31, CYRIB, SLC25A13, FIS1, COX5A, HSD17B8, HIGD1A, ACSM2B, IDI1, HDAC6, ACOT12, MTPAP, GDAP1, MAPK1, LDHD, COX19, ADCY10, CREBBP, VDAC2, HSPA1A, MAPK10, GPD2, POLQ, COX6A2, ATP5F1B, ABLIM3, LETM2, HADHB, CRYZ, CASP8, ABHD5, GLRX2, ATG2B, CA5A, SLC9B2, FAM110B, SLC25A3, ISCA2, TCAIM, COX8C, EYA2, IMMT, MRPL15, SLC25A47, LRRC10, GCSH, RNF41, ACAD10, LACTB, ECHDC2, ECSIT, PARG, NDUFAF5, ABCG1, NR1D1, SLC25A25, AIP, ATAD1, QTRT1, ALAS2, PDHB, SFXN3, OGT, MCAT, FIBP, CAMK4, SLC2A1, MTHFD2, CYCS, SAMM50, MRPL14, UBE2L3, MT-ND4L, SH3BP5, MRPL3, ULK1, AK2, CCM2, SMDT1, ARGLU1, NECTIN2, UBC, SLC25A14, AIM2, OGDHL, FTH1, ATG13, PLEKHN1, TMEM135, SLC25A38, GPS2, MRPL16, NDUFA5, PDE2A, ALKBH7, MRPL4, CDC37, TIMM50, SLC25A10, DLST, AKT2, SLC25A4, GFER, APH1A, YKT6, ARL2BP, POLDIP2, MRM1, BID, MRPL35, KMO, MICALL2, ACSBG2, FLAD1, MTX3, PCBD2, ANGEL2, TARS2, SLC30A9, ERAL1, NIT2, MPV17, SSBP1, DNM1, GLYCTK, ACSS1, LAP3, METAP1D, SIRT3, HMGN5, CAT, HAUS3, FAHD1, TIMM8B, HSPA13, ATP5F1A, PET117, MECR, SLC9A1, GABPB1, NDUFV2, SPNS1, CREB1, PPP2CA, NDUFA12, XPNPEP3, MAN2A1, PPA2, MLXIP, ACO1, NME1, MTERF3, AVP, CPS1, TRMT10A, PNKP, CYB5R3, TSPOAP1, ABCB10, TRMT61B, TRMT5, CYP2D6, FUS, CAVIN1, ASS1, GNE, CISD2, SLC25A29, ATG2A, FARS2, ATG9A, MRPL20, ZDHHC8, ARMC1, BOK, ACSL6, METTL8, MRPS10, PTCD2, THG1L, CLIC4, TGM2, NDUFAF7, TOMM5, DGUOK, HYKK, MEF2D, PYROXD2, FH, TMEM186, LIPT2, DMAC2, MT-CO3, AKT3, FBXW7, ABCB7, MTRFR, MYH14, RSAD2, ACOT7, OPRD1, MRPS15, SLC25A34, HUWE1, SMIM20, MRPS11, GPX1, HTD2, PRDX2, MYO19, TFB2M, TXNRD1, CTNS, HAP1, YWHAQ, BAX, BCLAF3, CAMKMT, SLC27A1, ATP5MF, GLYATL3, UCP1, ATPAF2, CAV2, DDHD2, NME4, PLA2G2A, THNSL1, SP140, SDR39U1, COA6, KARS1, TOMM40L, SNAP29, CYB5A, SYBU, COQ8B, PYCARD, BNIP1, SUCLA2, TFB1M, TOMM34, FASTKD2, FASN, HSD3B1, RACK1, GTPBP3, XRCC3, HDAC3, EXOG, PITRM1, SHC1, AGPAT4, FASTKD3, NDUFAF2, COA8, MMADHC, NGRN, SLC44A2, DTYMK, NDUFA6, MRPL49, TMEM177, ATG5, MID1IP1, TDRKH, NOS1, FEN1, MARS2, ATG3, CKMT2, CBR4, PPP1CC, BCL2L13, NDFIP2, MMAB, CDC25C, PRKAB1, SLC25A35, SLC25A11, SOX10, MRPS35, QRSL1, MRPS12, PRELID3A, DLGAP5, DNM3, TRIM14, KGD4, DECR1, HAGH, MTRF1, SDHAF1, COA5, BAG3, SHMT2, SDHAF4, MTCH1, WDR45B, DHRS7B, PPP1R15A, AKR1B15, CERT1, IL1B, PRKAG1, QTRT2, SLC25A37, HSPA1B, PHB1, SERHL2, EFHD1, CDS2, CIAPIN1, MX2, HK3, MIEF1, SNCA, FANCG, SDHD, AGK, HS1BP3, FOXRED1, REXO2, COQ7, PDP2, PGS1, MRPL58, NDUFAF1, DIABLO, PPOX, MCCD1, MRPS9, LETMD1, DND1, CLPX, DIMT1, YWHAZ, VWA8, C14orf119, TXNRD3, SARM1, NDUFAF4, PRODH2, CPOX, DCPS, NCBP1, GK5, FASTKD4, ATAD3A, ADAP2, TGS1, POLB, CCL27, SPATA7, BRINP3, PKM, COX6A1, AK9, ACP6, SIRT1, CHCHD4, APEX2, PPRC1, THRSP, MARK1, L2HGDH, COX11, ACADVL, DHFR2, TMEM8B, FEZ1, CARM1, P2RY1, COX7A1, SLC25A43, MDH1, TRAF3IP3, TPPP, HSDL1, BNIP3L, SPART, HMGCL, RHOT1, NDUFA11, LMAN1, POLR1G, SH3GLB1, TRAF3, FDPS, CLU, TMEM126B, NAGS, BAD, HADH, ASAH2, PLN, OGDH, MRPS25, NDUFS4, NT5DC2, LIG1, IDH3B, NDUFB7, OXA1L, KLK6, TRAF6, BOLA1, CROT, SFN, NUDT6, GNRH1, SDSL, MPC1, COA4, G6PD, CEBPZOS, NOCT, FZD5, MRM2, ALDH9A1, CYB5B, KAT2A, MIEF2, PCCA, ARRB2, PCTP, ENOSF1, ADORA2A, PSEN2, NT5M, SIRT4, AGMAT, ARL6IP5, ABCD2, PSMD10, MALSU1, PRKAG2, MRPL45, ILF3, MAIP1, ABCD3, DISC1, ARF5, MAP1LC3B2, NACC2, MRPL33, MAPT, OXCT1, HSPE1, CXADR, CTSK, CHDH, SLC25A5, EPAS1, MTHFD1L, ACOT1, LEPROT, ALDH6A1, PLAUR, NCOA6, ACSL5, DHX32, POLG, WIPI2, GFM1, HSPA5, TRIT1, NOL6, ALAS1, CLN8, HCFC1, ACSM6, RPS6KA6, NDUFS2, HPS4, PIP5KL1, SLC25A44, TFDP1, MTUS1, SGK1, CASP1, MACC1, MCEE, PCCB, MEF2A, CLPP, SEPTIN4, BCKDHB, ADHFE1, SIAH3, PTS, FKBP10, ACOT11, NDUFV1, HPDL, PEMT, ATP5MJ, COXFA4L3, PCF11, LRRK2, CASQ1, ARID4B, VAT1, H6PD, IFIH1, SLC25A21, MCUB, MX1, GLUD2, RIDA, DBT, GYG1, MTLN, MT-ND4, GATC, SCP2, MTFP1, SLIT3, TIMM29, YWHAH, OXLD1, BCAT1, PERM1, GBA1, NPEPPS, DHX30, SLC3A1, COQ5, SIRT2, SPAST, RPUSD4, UCP2, ACAA1, IDH3G, LYRM9, DNLZ, STAR, MRPS28, UQCRQ, RPS3, STARD3, DDIT4, HIF3A, CYBB, SPATA19, UNG, FATE1, ARMC10, PPARGC1B, RECQL4, SDHAF2, OPA1, BCS1L, ACAD8, MICU3, COX6B1, STOML2, HTRA2, AGPS, PPARA, MMAA, WDR93, PPIF, COQ10B, AGTR2, NGB, ALDH1L2, SLC25A33, YARS2, GIT1, MRPS33, AK3, NDUFS7, SACS, SOX4, LRRC59, ARMCX6, TEFM, LIPT1, ASPNAT, UQCRC2, GPAA1, HEBP2, NDUFS5, ATP5IF1, NMNAT2, MRPL18, MIMS1, DLD, BSG, BRI3BP, TYMS, AARS2, PTRH1, CDK5, IFI27, ARG1, NENF, FLCN, PI4K2A, DDX1, ARAF, SQSTM1, GPX4, STING1, PLA2G4C, MRPL51, GATM, MCL1, SLC25A32, SLC25A41, PPM1B, DNA2, MTERF1, IFI6, GSTP1, MTX2, SNPH, BPHL, COX18, AMT, C19orf12, OPTN, BECN1, TMPRSS2, SLC25A22, PDF, SURF1, CRTC2, GIMAP8, QDPR, PSEN1, MAP1LC3B, MARK2, ACSM5, PTCD1, MYOM2, ETFA, ETFRF1, HTT, STAP1, DHRS2, SPATA20, NDUFB3, TRUB2, POU5F1, ACSF3, MRPL52, CYC1, WWOX, MSRB2, TERT, DLAT, P4HA1, PRORP, WARS2, BCO2, P2RY12, ISCU, HAO2, PYURF, TFAP4, AFG3L2, RAB11FIP5, VAMP1, HEBP1, SPG7, VCP, MRPS34, DNM2, C9orf72, RAB38, VARS2, ALDH1B1, BRD8, SRI, NBR1, MUTYH, TRAK2, HELZ2, KIFBP, PLGRKT, CGAS, NDUFA13, FABP1, TMEM14B, PPP3R1, CCDC90B, MT-ND1, PDK3, PRELID1, DMAC2L, TCHP, NOX1, SLC25A39, MOAP1, MMUT, SLC25A26, HEMK1, COX15, RNF185, CCAR2, NAXE, MPC2, GTF3C4, MRPL34, NDUFS1, PPP3CA, COA3, NIPSNAP3B, DHTKD1, MRPS21, PDHX, OSBPL1A, PSMB4, EPHX2, SLC25A30, JARID2, MMP1, MSRA, HTATIP2, ABL1, MRPL11, ME2, NAXD, LYN, PGAM5, CISD3, C2orf69, SLC44A1, SLC25A45, TLR3, MTIF2, PPP1R13B, HEATR1, ADPRS, DCXR, STPG1, PTPN1, CIDEB, PTEN, THEM4, UQCRHL, DYNLT1, CYP2U1, PUSL1, HAX1, ATP5MC1, CYP27C1, ZFYVE1, ECI1, NDUFC2, ALKBH3, DNAJC11, NDUFB10, MRPL47, MUL1, YWHAG, MTRES1, APOO, MRPL9, MIGA2, BAG4, CHCHD1, RMDN3, LRRK1, EPHA4, ZBTB6, NCOA2, MICU1, MMP9, MRPL10, NLRX1, PTPMT1, ALDH1L1, RAB5IF, AIFM3, LYRM7, SLC19A3, DDX28, PAK5, IMMP1L, CMC2, C15orf61, RIPK1, SLC25A52, ME1, PFDN4, CYP27A1, SLC25A42, FGR, MMP2, ARMCX3, NFU1, MSTO1, NDUFB6, ATG4D, RUMY1, STX17, C11orf65, CHPF, CAPN10, MPC1L, LYPLAL1, OXSM, SPR, PECR, MT-CYB, HIF1A, TOMM40, ABHD10, CAPN2, UBL5, ACSM2A, RNF186, FUNDC1, NSUN2, ACBD7, COX7B

Column: Table5.xlsx-Sheet1-Table5_The_detailed_fold_change_information_for_DEGs
Genes (442): SIAH3, FADS1, SDS, FTH1, PERP, SFXN3, NOD2, MAOB, NME1, SPATA18, LRRK2, CDK1, OXR1, ATP5MF, PRODH, NECTIN2, ALB, AADAT, YBEY, CEND1, AKR1B15, NDUFAF6, RNF122, SH3GLB1, ABCB6, KCNJ11, CHDH, TXNRD2, LPIN1, HJURP, MPO, ABCD2, DEGS1, SNPH, RMDN2, TH, AMT, NAGS, SHMT2, GLUL, SLC16A8, BIK, COXFA4L3, ASS1, BPHL, NFKB2, PLA2G4B, MAP1LC3B2, YJEFN3, HIF3A, ITGA3, NDUFV2, SLC25A42, BCL2L10, FMC1, PDPN, MIPEP, CLU, CAVIN1, PRKCA, HPDL, ALDH1L2, SLC34A1, SLC16A3, IFI27L2, STAT5A, ACSL4, NGB, TOMM5, OAT, PAICS, SFXN4, LOC102724023, MAP1B, PRKAG3, DOK7, HRK, PPTC7, MRPL46, OLFM4, MRPL17, FANCG, ACOT12, SLC9A1, FOXO1, QTRT1, MTFP1, MYOM2, COX7A1, ANXA1, PYCARD, KANK2, NDUFA7, DLGAP5, AKR1B10, DNAJC15, AIFM2, MACC1, SERHL2, PLIN5, GGCT, THRSP, GATM, SFN, HINT2, MTHFD1L, ARMCX2, CXCL1, BCL2, PPP3CA, CAV2, HK2, NDUFA11, CRLS1, TBL1X, NUDT8, CAMK4, HSPE1, REEP1, POLB, POLR1G, ACCS, MRPS24, PIP5KL1, BNIP3L, SLC25A10, SLC25A29, TWNK, PAGE4, PLN, DGLUCY, ATP5F1D, SFXN2, MRPS28, PSMA2, CCK, NDUFAF8, PDK4, PET117, PAM16, TRIM31, PRKAB2, LIG3, PYCR1, VASN, ANK2, RAB5IF, PRDX4, HELZ2, IRF7, BCAT2, TFAP4, ACE, CBR3, TMEM71, PET100, RNF31, SLC25A33, MTHFD2L, HEBP2, SLC25A48, RAB38, ACSM1, SLC8A1, ACOT11, ECI2, ACAA2, AJUBA, NME2, ANTKMT, PNKP, CYP2D6, EGLN2, ATP5ME, GJA1, RAB24, SOX10, TXNIP, ALDH2, CASQ1, MRPL38, SLC9B2, CCN6, BDH1, COMTD1, TP53AIP1, STING1, KAT2A, WDR93, DNLZ, SMARCD3, MYH7, BLOC1S1, GATD3, NACC2, PLA2G2A, ANXA6, NDUFB8, SOX4, SLIRP, MICALL2, CAT, PFKFB3, ACSM5, CAV3, TERT, MAOA, BHLHA15, HSD17B4, EFHD1, CDC25C, PLEKHN1, PRSS35, CRYZ, MRPL23, CRYAB, CXCL9, GABARAP, ATAD3C, ACSF2, CCNB1, MGARP, SLC25A22, MTFR2, ENO2, CYP27A1, C5orf63, NDRG4, CYP2D7, ACSL6, MRPL12, TMLHE, PDF, ACACB, SLC2A4, RUMY1, UQCRHL, HOGA1, PM20D1, PSEN2, G0S2, CPT1B, PGR, SPART, DMPK, GLYATL1, ACSS1, LETM1, ADCK5, MAPK12, PAK5, DMGDH, DHRS2, AMACR, SLC25A2, CABS1, MMP9, POU5F1B, ME1, CKMT1A, CAMK2A, MCCC2, NR3C1, ADH5, CSKMT, IDI1, CYP11A1, PTRH2, FHIT, MSRB3, TREM2, KLK6, KDR, GLYCTK, REXO2, NOS1, NUP210, CKMT1B, HLCS, COX20, ACSS3, BDNF, ADAM28, CYP27B1, SLC25A39, IL18R1, OXLD1, MACROD1, PSMA1, COQ8A, TMEM14C, NOX1, IFI27L1, CLIC4, ID1, GSTP1, PPARGC1A, PPM1E, MPST, ABHD6, ABCG1, NLRP5, ENDOG, MTM1, DDIT4, MTG1, MFN2, RAD51, PYCR3, PFKP, RNASEL, POLQ, PGRMC1, CYP2E1, SELENOO, AGMAT, DNM3, SCO2, TIMM13, PPARGC1B, CAMKK2, PRKN, ACE2, EPAS1, LGALS3, ACACA, ATAD3A, TP73, CA9, PIK3R1, SGK1, TP63, MTHFD2, SLIT3, CKMT2, IL19, CIDEA, OGT, CHD9, PTEN, FDX1, BAG3, MT-ATP8, MEF2A, CIBAR1, E2F1, UQCC6, VARS2, ERBB4, SLC25A37, MICU3, CASP14, ROMO1, AGPS, ADORA2A, SLC25A41, CYBA, DCN, OXCT2, TRMU, ARHGAP5, NUDT19, NNT, SLC16A7, MEF2C, GCK, NOX4, ACP6, TRMT1, NTSR1, PRELID2, DCXR, FEZ1, MCRIP2, ABCG2, IL18, MPC2, D2HGDH, MTARC1, BCKDHA, P2RY12, MMP2, STOM, ZNF217, CHKB, ALDH1B1, SOCS3, JTB, MRPL41, SPNS1, CRAT, SDHA, GLYATL1B, OPTN, SLC25A32, SLC25A12, TLR3, NR4A1, SPHKAP, CA5A, ATCAY, EGLN3, NDUFA13, PUS1, SLC25A27, ATG9B, OTC, CASP1, GPER1, CNR1, ALDOC, CREB3L4, NEFL, ATP7B, HAP1, KCNJ8, FASN, CYP24A1, CALM1, ATAD3B, PDE2A, SACS, NME3, PLD6, PSMA6, ARMCX1, IL12B, SLC25A45, JAK2, MYOC, HSPD1, UQCC3, IFI6, MYO19, ADCY10, PDK2, PPP2R2B, CYP27C1, PLA2G4A, IAPP, RIMKLA, SH3BP5
